Paper: PMC4101699
Source: Rummagene, which extracts columns of genes from supplementary tables. Genes are given as human symbols even where the study used another organism, and not in the table's order.

Column: 1752-0509-8-S2-S8.nxml--Group_1
Caption: with at least a 2-fold change (FC) in expression [16,17] at an FDR of <0.0**5**  Top ten upregulated and downregulated unique genes and their fold-change (FC) in each group (In group II, only five unique genes are downregulated)GeneIL1F9IL23ATUBGJB2CD22FAF1MB0AT7SULT2A1TMEM88CHST7VASH1LINC00607KLHDC7BDHODHCDDC113IGF2BP3C3orf27ZNF618AKR1C4LOC401321
Genes (14): PDCD6 CD1B ENPP5 RFLNA HP AHRR PKDCC RNF144A MMP7 CADM1 MYO1B KIT TMEM237 HPR

Column: 1752-0509-8-S2-S8.nxml--Group_III
Genes (13): HBE1 FDCSP KIAA0319 DLGAP4 DHX36 MARCHF6 CAPZA1 TIFAB TGFBR1 RIF1 NT5C2 CCDC42 ZFYVE16

Column: 1752-0509-8-S2-S8.nxml--Unnamed_4
Genes (16): PPARGC1B APOOL TMEM61 ADORA3 IFNLR1 CXCL14 EIF1AY ST3GAL3 SMAD5 ZNF624 STPG1 NRP1 DDX3Y HELB UTY ARNT2

Column: 1752-0509-8-S2-S8.nxml--Unnamed_6
Genes (15): IL23A FAF1 AKR1C4 VASH1 TUB TMEM88 CHST7 CD22 DHODH GJB2 IL36G ZNF618 IGF2BP3 KLHDC7B SULT2A1
